Paper: PMC7688136
Gene lists read by software from the paper's tables and supplementary files (Rummagene). Names were converted to human gene symbols, whatever the organism studied; row order is not kept.

Column: pone.0242793.s004.docx-0-S4_Table_Comparison_of_all_GBM_gene_mutations_between_the_LEB-GBM_cohort_and_the_TCGA_cohort
Caption: is an E929Q mutation (rs3088074; 63.3%, 95% CI: 51.1–75.5; n = 38/60) (S3 and **S4**)  Comparison of all GBM gene mutations between the LEB-GBM cohort and the TCGA cohort.(DOCX)  Click here for additional data file
Genes (20): ATRX BRAF COL1A2 EGFR H3-3A H3C2 IDH1 IDH2 LZTR1 NF1 NLRP5 PCDH11X PDGFRA PIK3CA PIK3R1 PTEN SCN9A STAG2 TERT TP53

Column: pone.0242793.s003.xlsx-Sheet1-Hugo_Symbol
Caption: the 50 genes mentioned above with an average depth of 92x (median = 57x) (**S3 Table**)  List of mutations among LEB-GBM cohort.(XLSX)  Click here for additional data file
Genes (46): ABCB1 ANO2 ATRX BRAF CALCR CDH18 COL1A2 EGFR GABRA6 H3-3A H3C2 IDH1 IDH2 IL18RAP IL4R KEL LRFN5 LRRC55 LUM LZTR1 NF1 NLRP5 OR5AR1 OR5D13 OR5D18 OR5P2 OR8K3 PCDH11X PDGFRA PIK3C2G PIK3CA PIK3R1 PTEN RPL5 SCN9A SEMA3C SEMA3E SEMG1 SLC26A3 SPTA1 STAG2 TERT TP53 UGT2A3 UGT2B4 ZNF99
